Paper: PMC11995123
Gene lists read by software from the paper's tables and supplementary files (Rummagene). Names were converted to human gene symbols, whatever the organism studied; row order is not kept.

Column: mmc1.docx-0-gene
Genes (10): SLC31A1, SCO2, COA6, ATP7B, ATP7A, SOD1, CCS, COX17, SCO1, ATOX1
